Paper: PMC4218817
Gene lists read by software from the paper's tables and supplementary files (Rummagene). Names were converted to human gene symbols, whatever the organism studied; row order is not kept.

Column: pone.0111800.s021.xlsx-Sheet1-Gene
Caption: PPG motifs at high frequency (>0.01, >10 fold over that of the total proteome) (**Table S20**)  148 human genes encoding PPP at high frequency (>0.01). (XLSX)  Click here for additional data file
Genes (147): ABI1 ABI3 ACR ANTXR1 APBB1IP ARTN ATF5 ATN1 BAG6 BRD4 C11orf91 CASC3 CBLL1 CCNK CEBPA CEBPB CENPV CITED4 CPEB2 CPSF6 CPSF7 CYYR1 DAZAP1 DIAPH1 DLX6 DMRTB1 DTX3 EGR2 ENAH ESPN EVL FASLG FBLIM1 FBRS FIP1L1 FMN2 FNBP4 FOXG1 FOXJ2 FOXL2 FSCB GGN GNAS HCN2 HES1 HES7 HMX3 HNRNPUL1 HOXB4 HOXD8 HS3ST4 INF2 KDM6B KLF2 LMOD2 MAPK1IP1L MARCHF11 MBD6 MED19 MLLT1 MNT MYPOP NAF1 NANOS1 NECAP1 NHSL3 NRXN2 NUDT19 ONECUT3 PDCD7 PDX1 PHGR1 POU3F3 PRB1 PRB2 PRB3 PRB4 PRCC PRIMA1 PRR11 PRR12 PRR13 PRR20A PRR20B PRR20C PRR20D PRR20E PRR7 PRRC2A PRRG1 PRRG2 PRRT1 PYGO2 RANBP9 RAPH1 RAX RBM33 RBMX RBMXL1 RCOR2 RNF44 SCAF4 SCAF8 SCX SETD1B SF1 SF3A1 SF3A2 SF3B2 SF3B4 SFPQ SKOR2 SMN1 SMR3A SMR3B SNRPB SNRPC SNRPN SOCS7 SP5 SPRR2A SPRR2B SPRR2E SPRR2G SRRM1 SRSF2 SYVN1 TMEM121 VASP VOPP1 VPS37B WAS WASF1 WASF2 WASF3 WASL WBP11 WBP2 WIPF1 WIPF2 WIPF3 WT1 YLPM1 ZBTB47 ZIC5 ZNF367 ZYX

Column: pone.0111800.s022.xlsx-Sheet1-Gene
Caption: high frequency (>0.01, >10 fold over that of the total proteome) (Table S20 and **Table S21**)  80 human genes encoding PPG at the frequency (>0.01). (XLSX)  Click here for additional data file
Genes (78): C1QL1 C1QL2 C1QL3 C1QL4 C1QTNF2 C1QTNF3 C1QTNF7 C1QTNF8 CCBE1 CMTM2 COL10A1 COL11A1 COL11A2 COL13A1 COL15A1 COL16A1 COL17A1 COL18A1 COL19A1 COL1A1 COL1A2 COL22A1 COL23A1 COL24A1 COL25A1 COL27A1 COL2A1 COL3A1 COL4A1 COL4A2 COL4A3 COL4A4 COL4A5 COL4A6 COL5A1 COL5A2 COL5A3 COL7A1 COL8A1 COL8A2 COL9A1 COL9A2 COL9A3 COLEC12 COLQ CPSF6 DAZAP2 EDA EMID1 ERFE ESX1 FBRS FRAT1 GLDN GNAS KHSRP LRATD1 LYL1 MAPK1IP1L PHGR1 PLSCR2 PRB1 PRB2 PRB4 PRR13 PSMF1 SF3A2 SF3B4 SFTPA1 SFTPA2 SNRPA SNRPB SNRPN SSBP2 SSBP3 SSBP4 TNFRSF14 WBP11
